Paper: PMC7608074
Source: Rummagene, which extracts columns of genes from supplementary tables. Genes are given as human symbols even where the study used another organism, and not in the table's order.

Column: v1.xml-Table_8-Gene_symbol
Genes (7): RBP7, RETN, S100A12, S100A6, S100A8, S100A9, TREM1
